Paper: PMC7478864
Gene lists read by software from the paper's tables and supplementary files (Rummagene). Names were converted to human gene symbols, whatever the organism studied; row order is not kept.

Column: v1.xml-Table_2-Unnamed_0
Genes (6): IL5, IL6, CRP, IL2, IL10, IL4
